Paper: PMC5455009
Gene lists read by software from the paper's tables and supplementary files (Rummagene). Names were converted to human gene symbols, whatever the organism studied; row order is not kept.

Column: ijms-18-01101.nxml--Gene_Name
Caption: and Caveolin-1 was performed with the Dako Autostainer (Agilent Technologies) using polyclonal rabbit antibodies (**Table 5**)  Details of the primary antibodies used for ImmunohistochemistryPDGFR-βFAPMMP-2αSMASDF1FGF-2Caveolin-1
Genes (9): PDGFRB FGF2 FAP CAV1 MMP2 IL6 ACTA2 COL1A1 CXCL12
